Paper: PMC9297641 (part 81 of 92)
Source: Rummagene, which extracts columns of genes from supplementary tables. Genes are given as human symbols even where the study used another organism, and not in the table's order.

Column: 12920_2022_1306_MOESM3_ESM.xlsx-GO_gene_sets_used_in_the_GSEA-Unnamed_309
Caption: Additional file 3. GO and KEGG gene sets used in the GSEA
Genes (267): BLK, CDK5R1, SCN10A, L2HGDH, TNFSF18, SLC39A8, PEPD, BNIP3, PEX19, SKI, TTC17, NPHP1, PINK1, NUP88, ZDHHC16, CD59, TSC2, SP3, CLCN7, OR4F29, CBFA2T3, GNPAT, SRC, PPP1CB, CRLF1, PHGDH, CAV1, ESPL1, DCTN5, PRPSAP1, ARX, TNFSF15, UBC, STAMBP, UBE4A, GBA1, TMPRSS3, FZD5, VEGFA, CSPP1, GLI3, PSMA2, COX6B1, NGLY1, GNPTAB, PTPRA, P2RY12, ACE2, SYNJ2, MNS1, SYK, SFRP2, ABCG1, MRPL23, TRAF6, ISCA2, FBXL18, LITAF, NCF1, DNMT3A, C3AR1, SLC1A4, LOXL3, TRH, PPP1R11, CD1C, CYP27A1, FKBP14, RPS6KA4, CCNB1, TMF1, ZFP36L1, ATP13A3, ALDH3A2, NTNG1, ZCCHC9, ZNF41, IL2RA, NPHP4, CD96, RBM8A, VCP, CLSTN2, TEAD4, EIF2B4, IFT81, RNF6, TGFB1, RYR2, TRAK2, SOX10, TMEM43, KCTD17, CERKL, PDGFRB, SELP, RPL17, SCN3A, FUCA1, AVP, SLC24A3, RGS4, TRIP13, CAPG, ZAP70, HSD3B7, ATP8A2, ARG1, GIPC1, SQLE, ACADS, MMP14, YY1, ZDHHC11, CAT, SREBF2, GPR65, TREX1, ACTN2, BMP2, NCK2, TK2, PPP3CA, WDR4, KLF7, PRP4K, OVOL2, CD3G, TIE1, TFPI, JPH4, IL1RN, SLC25A20, RDH8, RAB5A, DOLPP1, GPR68, PER3, RP1L1, PHOX2B, TFAP2A, YWHAE, TRPC6, RAN, RGN, ZBED1, GRAP2, TUBA1A, PORCN, XRCC2, BBS1, RPL41, DNASE2B, SATB2, P4HB, CAPZB, ADAMTS10, SORL1, JMJD1C, TBCD, TRIM24, TERT, ABHD4, USH2A, REN, THSD4, ESAM, C4A, RET, SYVN1, MAP2K1, DOCK7, TBXA2R, GNAL, ASL, FLI1, DDX11, KLF5, SOCS3, ANGEL2, JPH2, LETM1, ACTB, IL18R1, ALG14, SFRP1, CD28, TRAPPC4, LIPT1, SMARCA4, VGF, STAR, BARD1, RELN, TRAF5, BRSK2, PTPRJ, SRPK2, CASK, RPL30, ZCCHC3, OPRL1, FOXRED1, PPM1F, CNOT2, CHSY1, RNASEH2A, PSMB9, RARG, COQ2, BAX, GAB2, ACTN1, CALCA, MTRR, PPFIA4, SLC4A1, SEMA3B, PHKG2, DNAI2, CLTC, IFT52, MDH2, RBL2, DNAH17, RPS7, GSS, ABCG5, SEMA3F, HADHB, RPS26, CPLX1, TUBB1, CDK10, RIC3, CDKL5, IRS2, CD247, UBE2N, NUP107, MVK, ZDHHC9, HLA-DPB1, SDCCAG8, SMURF1, MICAL2, SYNJ1, SDHD, BMPR2, GSTO1, VCL, SMPD1, ROM1, DNAI1, RAC3, YES1, NR2E1, VPS4B, EDARADD, BCL2L1, S100A10, KRAS, HRH4, RPL22, MRPL1, SLC8A1, NDFIP1

Column: 12920_2022_1306_MOESM3_ESM.xlsx-GO_gene_sets_used_in_the_GSEA-Unnamed_310
Caption: Additional file 3. GO and KEGG gene sets used in the GSEA
Genes (266): BAIAP3, KNTC1, SMOC1, UBE3B, MMP14, MIS12, MDH2, CDCA7, CALCB, PPP3CB, TSFM, OCRL, CDKL5, KISS1, IRS2, RAF1, SLC25A24, ABLIM2, CD80, S100A11, BAZ1B, SRD5A1, AVPR1A, PRKCD, TPP1, BAG5, ABCC9, RANBP2, TMEM59, NTRK1, ARHGEF5, PLOD3, DDX6, GATA2, EIF2B5, RPL18, NEK11, NPFF, PIK3C2A, ASPSCR1, RUFY1, SART1, IQSEC2, ZIC2, CBR3, BMPR1A, HYOU1, AP3B1, PSMB10, CSNK2A1, RBM3, LIN7B, EIF5B, DYNC2H1, NUP37, IER3IP1, PARS2, PSAP, SOD1, SPSB1, CCND3, CAPN2, TSC1, SPHK2, YWHAZ, TOP3A, TCF20, TSG101, DNAL1, PPP3CA, CREBBP, SLC25A1, CDYL, MUC5B, FASTKD4, RAB11FIP4, CD4, VPS25, ZNF300, PDP2, FBXW11, LETM1, RAC1, ADAM17, TNFAIP6, PROC, UBE2V1, KL, ACTG1, RPL23A, COLQ, DIXDC1, NDEL1, TNR, SCN9A, ADAM15, FBXO44, GRAP2, PRPF8, UBE2B, TLN2, GRIK2, GRIA2, MAP2K4, RYR3, PHF14, MYC, CAV1, ABCG8, SREBF1, PTPRE, RIN3, CEP57, TRPV4, RPGRIP1, TRAF6, TGFBR1, ZFP36L1, LHPP, SPHK1, STAC, LATS1, UBA52, PER2, THOC1, ACVR2A, CHST3, ZDHHC14, SMN1, KLHL15, TWIST1, EIF2S3, ATG9A, SOX15, RAB18, REV3L, OGT, THBD, MAP3K7, CCND1, BCL6, WDR26, GNA14, BBS2, GFRA4, VCPIP1, ARHGAP19, NUP85, AP3B2, BCAT1, IRF8, RING1, TGFB3, SNCA, GBA1, BAD, DYRK2, PINK1, SLCO2A1, FANCL, TSC2, CRELD1, HUWE1, RAPSN, BAX, TBCD, TMEM108, JMJD1C, PIGT, MICAL1, B3GAT3, PIAS1, PPFIA1, OR51E2, SLC25A12, CCNK, MTMR3, ROCK2, RPL36A, TEK, RABEP1, TRAPPC4, CACNA1B, EDAR, NSDHL, OPRM1, STK3, SLC8A3, DMPK, ZAP70, PRPSAP2, ZNHIT3, CAMK4, RREB1, SLC39A8, CROCC, AGXT, WNT11, SURF1, PEX5, PODXL, SLC13A5, PRDX2, TJP2, SNX14, TESK1, SRP54, POLA1, BRSK1, SOX4, QDPR, RFPL1, STX16, MAP2K5, PPP1R15B, ATP6V1E2, SSNA1, SERPINH1, USP46, EIF2B1, CASP8AP2, BMP2, RPL24, RPL38, EIF2B2, GPRC5B, YWHAG, GORASP1, PPP1CC, PTPRM, PSEN1, XRCC5, TAF4B, TNFSF18, PIK3R2, ACTB, ADAR, CORO1B, DNMT3A, TGFB1, ARID4A, NR2F2, KCNQ1, NAGLU, VCL, SAP30, DEGS1, NOL3, IL1RAPL1, CD1D, IL12A, CDC42, LZTR1, NTNG1, STARD13, ADIPOQ, FOXRED1, MEGF10, RAE1, SLC12A5, PRKDC, GPC4, SEMG1, LUZP1, PDGFD, ZDHHC6

Column: 12920_2022_1306_MOESM3_ESM.xlsx-GO_gene_sets_used_in_the_GSEA-Unnamed_311
Caption: Additional file 3. GO and KEGG gene sets used in the GSEA
Genes (268): LFNG, CTSH, TRAF7, TWIST2, SAV1, TRIM25, SP100, MYADM, COLEC11, CTSC, MRPL44, SP2, DYNLL1, STAM, TFAP4, TNF, PPP3CC, RLF, ZNF585B, PYGL, PINK1, SOD2, MC1R, CEP290, CTPS2, CCND1, KCNAB1, CPLX1, BTK, TPM3, FGD4, BBS1, MRPL23, PTEN, CLTCL1, RET, TMEM126A, ITSN1, PRKRA, ATP6V0D1, TMEM126B, SLC9A1, HADHB, SCN3A, BAIAP2L2, ALDH7A1, LAPTM5, THBS1, MSH3, DOCK5, TAL1, UBB, SRD5A2, VEGFA, MERTK, ABCC11, HSD17B6, MAP3K12, ADIPOQ, NUP37, VPS37B, CRX, TCF20, ALMS1, FOXP3, VPS33A, ADIPOR2, CDH22, TUBB3, AKT1S1, TSC2, PTAFR, CAPZA1, NLRP1, TEC, TNIK, ECHDC2, PCBD1, CCR2, NUP155, DHX40, BRAF, BNIP3, NRL, PEX16, SLC2A4, RYK, S100A1, ALG8, S100A13, SLC25A23, RNASE2, NSD1, PMP22, CAV3, RAB3D, OSGEP, PRKCE, TSPO, WAC, CPNE1, YWHAH, BBS4, UCN, PEX7, PUM1, EBF3, COG5, CUL3, P2RY13, ECE1, KLHL12, MDM4, EGF, SNTA1, GNPTAB, PRX, GYS1, UBE2V2, CACNA1B, COX6A1, C5AR1, LMNB2, VPS13D, CTSK, DOCK7, CLCN4, OFD1, SART3, CBS, DNAJA3, RAC3, TBL1XR1, MAP1LC3A, UCHL1, TOP2B, PHACTR2, OPTN, PXN, KATNAL2, RNF8, TGFBR3, STK4, MS4A1, STIM2, TMC8, PSMC1, ROBO3, PPP1R9B, RNF14, GTPBP2, QKI, JAM3, CUL7, EXOSC9, CAV1, MYOT, ZC3H12A, BCHE, CD8A, RETN, PSMA5, FBXW11, FBLN1, TRIM41, SLC35C1, STAT1, PSMD12, RPS3, SEMA4A, SDCCAG8, PTPRO, MVK, CCNH, HDAC4, NOG, MTMR2, SNAP25, RPS6KA4, AGTR2, KCTD17, CD86, B3GAT3, SNAP23, RAD17, GABRD, PROS1, RAI1, AP3B1, CTCF, EIF2B5, ERCC6, MTMR14, ZFYVE26, SLC2A1, CCDC28B, GNS, FASTKD3, RABEP2, OR1D2, C5, BCL2, TGFBR2, CARD9, GK, SGCB, CRLF1, KLC2, GALNS, STK11, SEC24C, SOCS1, SHH, RPLP0, ARHGEF1, HOMER2, SRF, FARS2, RPL26, RPL18A, TGFBR1, USP45, TNP1, HDAC3, ZSWIM6, SLC26A6, LAMA2, MTHFR, XRCC5, SMN2, MTX2, HLA-B, RAPSN, DOCK8, DYNC1H1, BCL6, PHF6, CD80, EP300, TP53, STAT5B, USP27X, RNF125, CALR, KALRN, BCL10, PRKX, SLC4A4, UMPS, KLHL7, DAXX, SLC22A13, MMP28, PDE8B, EXOC4, VCP, TSG101, COQ2, CD1E, RNF34, ESPL1, CDCA7, MAPKAPK2, AXIN2, TGFB1, TTC19, SLC34A3, PPP1R2

Column: 12920_2022_1306_MOESM3_ESM.xlsx-GO_gene_sets_used_in_the_GSEA-Unnamed_312
Caption: Additional file 3. GO and KEGG gene sets used in the GSEA
Genes (266): EP300, CXCR4, PSEN1, RLBP1, SPRY4, GCM2, MDH2, KIF14, NKD1, AP3B1, GPR35, LRP8, SRC, POLR3A, BRIP1, STAM, SLC7A5, TRIM8, TOP2A, IL12A, WDR4, CDC6, FKBP14, NXN, ADCY6, RBM15, PCCA, CCNT1, C1QBP, ASRGL1, ACOX2, PPP3R1, SEMA6D, REEP1, CDT1, RPL24, OFD1, BSN, MPI, TLK2, SLA, FLT4, KCNK5, OR1F1, TBC1D24, TMSB10, C5AR1, AKR1D1, CUBN, ALG12, KCNN3, SUMO1, CWF19L1, BAP1, CALCR, RPL27, FSD1, RARB, JMJD1C, AMIGO1, CNOT8, PALS1, EHMT1, TSEN34, MMP14, MKKS, CYP2R1, BECN1, CXCL16, PSMB9, SH3GL1, PTPN6, KCNAB2, PPP1R9B, PSMC2, VDAC1, CACNB3, TLR2, LIN7A, RIPK2, CBL, SLC5A5, KALRN, ATP6V1G1, SLC9A2, WNT1, ACD, CD3D, VAMP2, S100P, PPP1R3A, EVI5, DNAJC6, UBC, CSPP1, SCYL2, NCK2, MRAP, ATP6V1F, RNF13, ETFDH, RPL19, PRPF8, KNDC1, ABHD10, TRIO, RGS10, DHRS3, RNF7, MIDN, DLG3, RBM8A, LDB1, PCYT1B, TM7SF2, BCL2, SPOP, GAB2, TREM2, EDEM3, RPS4X, TTC12, PSMB8, G6PD, SPP1, LINS1, UNG, RDX, STIM1, SGCA, CTBP1, TRAF6, NR2F2, TRMT5, LRTM1, AKR1C3, TCF3, SSBP1, ATP8B4, PEX7, BBS2, IL1RAPL1, SYNJ1, TNFSF4, ROBO3, DNAJC5, MBD5, BCL6, SNCA, ZFP36L2, MAPK1, C9orf72, KCMF1, BRD2, ODAD4, IPPK, GPR84, ARX, TGFBR2, CD38, CCDC47, PDGFRA, ACOX1, COL4A1, SLC25A22, WFS1, PPFIA3, DGKD, TP53I13, TFPI, ACTG1, HYCC1, PTCD2, GPC4, HDAC9, USP6, ARHGEF2, TULP3, INPP5E, RAD21, PRTN3, PUS7, SPN, SOD1, TGFBR1, SLC35A3, CGB7, BRCA2, RPA2, BDNF, IL33, HIC1, THTPA, CBFA2T3, TST, NEUROD2, CHD8, PPARG, SVIL, CDC23, SCN3A, TMEM108, EXOC4, CD1D, CAPZA2, CCR2, UMOD, ACSM3, EXTL3, GCC2, LZTFL1, CASK, RAB11B, RNASE3, RARG, SLC35D1, WNK1, NLRP1, SLC2A1, TRAPPC4, GTF2I, VPS33A, RNF6, HACE1, KLF10, SNAP29, SHMT2, MTSS1, HOXB1, THBS1, ZDHHC11, CD86, ADNP, MAP4K4, CEP57, TMEM106B, BTRC, SFTPD, HINT1, BCL2L1, GGPS1, BNIP3L, TLR3, RARA, NDE1, CRELD1, SEMA5A, NPPA, AHNAK, CPAP, CD34, FOXRED1, RNF168, DENND1C, LMAN1L, BCL10, RBM20, CD19, RPLP1, NIPBL, SIN3A, CCPG1, ESPN, EOMES, RANBP3, SUPT6H

Column: 12920_2022_1306_MOESM3_ESM.xlsx-GO_gene_sets_used_in_the_GSEA-Unnamed_313
Caption: Additional file 3. GO and KEGG gene sets used in the GSEA
Genes (262): SYT8, WNT2, ABCE1, AGRN, PANK2, RPL23, FBF1, SQSTM1, RAB13, CTCF, GTF2IRD1, CEACAM1, ZGPAT, KLHL15, TLR4, MTMR9, TYMS, BAIAP3, RPL26, GPC4, SOD2, SLC9A3, C10orf88, UVRAG, ARID1B, NLGN2, CBLB, SLC6A4, SOD1, CXCR4, RAD51C, PHOX2B, CD83, SETBP1, PSMC3, SMO, TLN1, CAV2, SPAG9, PPP1R3B, NUF2, SREBF1, THBS4, NDFIP1, GATA1, MEGF8, KLF4, OSTM1, COQ6, SLIT2, ACVR1, SLC4A4, CPLX1, SH3GL3, PLEKHG4, LRRC8E, SNAP25, NMNAT1, PAX2, TPI1, PPP1R3E, MAN2B1, CAT, TAOK1, RPS7, COLEC11, FOXJ1, TBPL1, BOK, ALMS1, EBF3, CUL4B, SPTA1, NAGLU, RNF2, BBS4, EED, KCNAB2, NPHP1, TWIST1, CAPZB, PDSS1, ENTPD4, NEU1, MAPKAPK5, DNMT3A, PLCXD1, SLC1A4, VIP, SLC40A1, NFIB, CEP76, CD2, TREM2, NEFL, TSC1, KL, RARG, BAK1, PRKCI, RFPL1, BSCL2, AFF4, VPS33A, BRPF1, ADAM33, JAM2, AP3B2, CD3G, NAPSA, TIMP1, USP7, BTRC, GJB1, CDC20, CHMP6, CASK, RGS12, RSAD2, KLF11, SMARCB1, AMIGO1, SNIP1, FADD, IFT20, TRPC5, MMRN2, CHRM3, UBA52, BAIAP2L2, APOL1, TGFBR3, UBE2B, PSMB1, JMJD4, MPL, TMPRSS4, REST, IQGAP1, THBS1, SHC1, RPA3, EFHD2, TCF7L2, FZD5, SENP2, DZIP3, CCR2, SGCB, PURA, SRI, C1GALT1, P2RY12, CYP1B1, D2HGDH, CDK10, PEX19, EP300, ERCC3, CALM1, UTRN, KLF1, TNFSF8, ADAM15, PHGDH, NGLY1, RNASE6, CTBP1, LGR5, RENBP, BTF3, SEC24D, SPTBN2, ITGB1BP1, ASPM, LRRFIP1, BCHE, CDCA7, PIGT, NR1H4, GPR101, ADA, SUSD1, BECN1, DYNLL1, PSMF1, FANCB, SLC9A7, CAD, PER2, TGFB1, ADAMTS17, ARSB, ISL1, SLC17A7, SART1, SETD1A, GRPEL1, NR2C2, PGAP1, SYNJ2, PLA2G4C, PDE4DIP, STK4, GPRASP3, PMM2, POU3F4, IFRD1, SF3B1, POLH, PTPN22, KRAS, ALX3, NEUROD2, GNAS, WNT10B, OR2C1, FKBP14, CRADD, GPR87, NTNG1, FZD7, RPL21, RARB, TRAF3, TRIP11, SRD5A2, NR1H2, RABEP1, STXBP1, GBA1, FARS2, S100A9, RPLP2, SPHK2, RPL30, KISS1, TCF7, DOCK8, NDUFV2, UCP2, IL27RA, RFX3, GRIK2, NADK, VPS16, SCN1B, SLC17A5, PDE5A, FGFR3, RNASEH1, BAZ1B, UNG, DYSF, PLA2G6, SSRP1, PPP1R3D, WNK1, BLM, WDR1, SOX10, RPS6KA1

Column: 12920_2022_1306_MOESM3_ESM.xlsx-GO_gene_sets_used_in_the_GSEA-Unnamed_314
Caption: Additional file 3. GO and KEGG gene sets used in the GSEA
Genes (262): DNAL1, TRPV1, ISL2, CNTNAP2, TLR4, SDHD, OGT, SP100, PGM2, ABLIM2, TBX6, TSEN34, TIMP4, CD63, TOR1A, CD84, RPS6KA3, SYT14, ETFA, NPHP3, TNKS, CD38, TCP1, TINF2, FANCF, RNASEL, PEX19, TMOD1, ARL6IP6, STXBP2, SEMA3B, KIF14, DLD, SRF, RARG, KCND3, NDUFS7, STEAP4, TMEM63A, IRS2, ARHGAP18, GTPBP3, RREB1, TRIM46, RNASEH1, FOXC2, SLC4A5, CLOCK, EXT2, SOX13, CERKL, NEU1, ACTB, WNT3, STXBP1, ALDH7A1, SLC39A8, CEP290, SBF2, GLRX2, DHTKD1, CLIC5, COX15, MAP1B, ONECUT2, MTRR, TOE1, GPR173, NCOA4, MS4A1, SPOCD1, ZBTB11, PNPT1, TUFM, CALD1, PIF1, PEX3, TCF20, STEEP1, ELOVL1, SOS1, CAV3, HYAL2, H6PD, SGCG, GALNT2, GTF2I, EXO1, MADD, SLIT2, MADCAM1, UBB, TBX20, GORASP1, RPL27A, VCP, DACT1, VEGFA, POPDC1, MST1, DPF2, DUSP6, SMARCA4, RPS29, RB1, VASP, PER3, LRBA, ARHGEF1, RHEB, NUP155, CDKL1, PLA2G10, CASP10, MLYCD, PTPRC, PRKRA, TLE6, NDUFS8, P4HB, USP36, RPL26, ANGPTL6, CTBP1, MAP3K14, UBE3C, PSMC4, GDF15, CCL5, RSAD2, MPI, RBBP8, STAT1, RPS2, SORD, SLC4A4, RPL27, MTMR2, ROCK2, RPS15, PMS1, EIF2AK3, SMAD4, AP3D1, PPP1R9B, CHRNB1, UCP1, CASP3, KMO, BCL2, SNCA, CALM1, TCL1A, GRPEL1, KIF1B, STX16, BIN3, COL1A2, ITSN1, BCL10, BAZ1B, CUL5, CD36, CAV1, ARID2, RIOK3, YY1AP1, RAB11A, RAB13, CORO1A, DPM2, SPTB, SMPD1, SLA, USP1, EXOC8, MAPKAPK3, SREBF1, MESP2, RPL22, PSMC5, SCN1B, ADIPOR2, HERC1, NDUFA9, TTC8, TGFB3, DRC2, NUP93, TSNAX, PTK2, SMTN, ARHGAP10, COLEC11, JAM3, WNK3, MICAL1, PRPF4, TXNRD1, WAC, OR51E2, VDAC1, HBA2, CA2, SLC8A1, RGMA, CCBE1, PHGDH, CD3E, HLA-DPB1, SCN4B, AHCY, DPM1, THSD4, ADIPOQ, TIAM1, BTK, BMP2, MTDH, NDUFS3, BRSK2, ATP6V1B2, TSC2, SHH, PLEKHM1, ATP6AP2, SRC, SLC25A4, KLHL12, HDAC4, MAPRE2, TSPO, SLC13A3, EED, BMF, BNC1, CDH23, SLC6A4, SLC10A2, ELOVL5, ZC3H12A, KRIT1, MORC2, WASL, SREBF2, BSG, POMT2, RPS17, TXK, PSMB7, SLC25A22, PRTFDC1, ACVR1B, UNC93B1, CALM2, ERCC4, BRD2, CCDC15, RAC1, PDE6D, ABHD10, NR2E1

Column: 12920_2022_1306_MOESM3_ESM.xlsx-GO_gene_sets_used_in_the_GSEA-Unnamed_315
Caption: Additional file 3. GO and KEGG gene sets used in the GSEA
Genes (257): TBX19, SREBF1, CHRNA10, HAP1, SPAG11A, CA6, RB1, KIF15, BCAP31, SNRPB, SHC1, TBC1D17, SMARCB1, LEPR, CD4, WNK2, CSPP1, TCF20, RPS6KA5, ATRX, CDC14B, ALG13, EPX, CHD9, UGDH, TRAM2, P2RX3, ARX, TYMS, SAV1, FAT4, LMNB2, SLC8A1, CAV1, PML, FOXE3, IL12A, LRRTM4, SRI, PSMC5, TGFB3, SIN3A, UVRAG, SNAP25, CTCF, SLC8A3, MST1, RPL23A, CUL4B, LGR6, RBBP4, NCK2, CCBE1, CBL, CAV3, PTPRC, VPS13D, UCP2, SLC25A19, CCDC8, RANGAP1, SDHD, RNASEH1, SETBP1, NDEL1, NT5M, TLR3, ROCK1, RPS3, PIGW, SAFB, OCRL, PIK3CA, S100A13, ACTN4, ARHGEF2, RND2, CALM1, DGAT1, PRKAA1, CASK, RBL1, HS6ST1, BAG4, SRR, PAPSS2, JAG1, CLCN4, DSC2, KLHL6, CACNA1I, MKKS, RPL28, DYNC1H1, RYK, DUSP6, NUMB, PKMYT1, CDC16, GTF2I, SRC, COL11A1, TRPC7, RNF40, SLC11A1, WNT6, RAC2, SYK, ZMPSTE24, REST, STIM2, LYST, POLR1D, ATAD1, SYT7, LITAF, ZFX, ALMS1, RPS19, RPS6KB1, TXNDC12, PPCDC, AKAP4, TMF1, SPARC, KRAS, TBX15, GABRG2, TTK, BIN1, DDX6, CD28, VAMP8, TERF1, PPM1D, PPP5C, PRPF3, PNPT1, BCORL1, BMP6, SCN5A, GTF2E2, LPIN3, LRSAM1, CD68, KYNU, IL18RAP, CCL19, CHRNG, ARID1B, VDAC1, SNX27, RPL30, STAR, HELLS, TAS2R5, TTYH3, BAX, MAPK1, BRCA2, UNC119, C1QBP, ADAMTSL2, SLC25A22, TRAF3, COL4A1, CLCN7, PPP1R9B, POLR3A, KCNAB2, RPL35A, CD3E, WDR4, CLDN6, UBC, SKI, PSMF1, ACTG1, SLC5A2, BRSK2, PUM1, LHX4, MAD1L1, VHL, YWHAE, PINK1, ACTL6A, NDUFS1, TAF1, CASP8, CTSK, RFXANK, ENTPD5, SREBF2, SHH, HAPLN2, CALM3, MED12, PMS1, CD40LG, BANF1, CD276, PIF1, TNFSF12, SPTBN2, XPR1, ARHGAP18, UEVLD, CDC25B, TGFBR1, FGF9, BTAF1, GMFG, BST1, CAMTA1, PICK1, USP5, DACT1, KIDINS220, BAG3, UMPS, UROS, SETD1A, HDAC4, STAT3, PPP1R15B, WNT7A, CTDP1, NIT2, ARHGEF5, RET, ADSL, ARL3, ADAMTS4, METRN, MYO5C, CDC42, SPTBN4, TCTA, PEX16, TLR2, AGRN, APOBEC3G, TNF, USP9X, PLXDC1, VCL, FSCN1, SLC6A4, CIB2, RPGR, RING1, SIX3, FANCD2, TYROBP, SYAP1, TULP3

Column: 12920_2022_1306_MOESM3_ESM.xlsx-GO_gene_sets_used_in_the_GSEA-Unnamed_316
Caption: Additional file 3. GO and KEGG gene sets used in the GSEA
Genes (256): ARHGEF11, SYP, SLC6A8, SQSTM1, ZFP36L1, COL1A2, KATNAL1, BCL6, ADAM9, TBP, CXCR4, ARHGAP12, WNT7A, PSMC2, GLI3, SLC6A9, CD3D, COL9A2, CYP2U1, ERCC1, TNF, SPIRE2, MRPL49, PIGQ, SETBP1, BNIP3, FANCD2, C19orf12, SRC, IL12A, CBL, TBCD, SKI, CDC25C, CDC14A, RET, RAC3, ACBD5, CFC1, RNF40, GPC4, TUBGCP2, BAX, MCM3AP, CEP57, FZD3, RAB3D, UCP3, TGFBR2, SDCCAG8, CLCN4, STAT5B, SYT8, ERCC4, NSDHL, TERT, POT1, SUPT6H, PRKAB1, SUCLG2, SNCA, SLC12A2, EIF2S3, RYR2, RPL29, RBL2, DGAT1, PNPT1, SREBF1, IL6ST, TWIST1, ATXN2, MEN1, SHOX2, AMN, IL10, SETDB1, DCX, RAF1, CD177, ZP3, XBP1, ACTG1, PAFAH1B1, DYRK1A, NUP85, PHKG2, ZBP1, CDT1, RAP1B, KCNAB2, CCL21, RGN, NDEL1, CD44, SLC25A12, ITGB1BP1, CD5, OTX2, SEC24C, ACOX2, AIP, NDUFA13, FZD2, TRAPPC4, XPNPEP3, GFPT1, TCF20, PPP6C, IFT74, HADHA, SOX13, CALR, BTG2, LMOD3, SLC9A1, CCL2, TLR4, POLE, SMARCC1, USP6NL, RAP1GDS1, RHOA, SIN3A, PPARG, TNNI3, RPL27A, HAT1, BMPR1A, GDF3, CCNB1, OPA1, PEX11B, BRCA1, HECW2, SERPING1, ENTPD7, TTC19, NUBPL, ABHD10, SLC8A3, SULT1E1, P2RX4, BMP6, GABRD, DYNC2H1, DCHS1, NEDD4L, CLOCK, PRDX2, NRG2, UBE2N, BCL2, CD80, GNS, CD3G, PRKACB, TMEM67, OFD1, TBC1D23, BCR, SLC17A5, GRTP1, RBBP8, FANCF, FANK1, CASP8, MDH2, DMPK, RPS20, PSMC6, HYAL2, RASGRP1, CD36, PPP2CA, GNAO1, MYO1E, CCND1, SMARCB1, SHH, RNH1, GNAQ, L1CAM, CPT2, TNFAIP3, YTHDC1, MAP3K6, EBP, VCP, SCN10A, SRMS, RPN1, BNC2, KLF5, HOXD13, RTN4R, CALM1, FXR2, B3GAT3, VEGFA, SAV1, PINK1, RPS6KB2, BAZ1B, LOC102724197, BDKRB1, CLPB, PORCN, MAPK8IP3, CACNB3, BCL10, NR1D1, PHF8, MYLK2, BCORL1, IRS2, TBX3, SORBS2, HM13, STX1A, POLR3A, NTN1, ROCK2, GTF2I, PTEN, RALA, FAT4, SLC44A4, YWHAH, IGFALS, DNAJC5, KIAA0586, PLVAP, DEPDC5, RPS3A, RPL24, UBQLN2, SRD5A1, VASP, USF1, RIPK1, G6PD, EBAG9, BAK1, VAMP1, NDUFB11, DOC2B, USP2, CLDN2, IL33R, TAP1, FRAS1, MANBA, BICD1, MASTL, CACNA1H

Column: 12920_2022_1306_MOESM3_ESM.xlsx-GO_gene_sets_used_in_the_GSEA-Unnamed_317
Caption: Additional file 3. GO and KEGG gene sets used in the GSEA
Genes (262): ITCH, PLA2G4C, RAP1GDS1, IFIH1, USP7, VASP, CAMK2D, MAP4K4, CD40LG, TNNT1, SCNN1B, PABPN1, CBL, PRKAB2, PIAS2, EHMT1, PSMC3, COL11A1, MRPS22, ZNF304, RPS6KA3, DDHD1, WAS, PSMD1, INTS1, IQCB1, MFAP5, VAMP2, SUPT7L, HK1, SCGB3A1, CD47, PARN, SNX4, SYT7, AFG3L2, CXCL14, MEGF8, VAV1, SLC11A1, NFKB2, TMEM106B, CTBP1, PRKACA, TSC2, SHROOM4, ADIPOQ, FANCF, SPRY4, SKIL, RARA, SPANXB1, FKBP14, SLA2, JMJD1C, NADK, PTPN11, LIAS, JPH3, ARMC2, ALDH5A1, SLC12A4, IFT57, GPT2, RBL1, CRYL1, PHOX2B, ERCC4, NOTCH2, BMP2, PKMYT1, SNX1, TAC3, WNT3, SUPT5H, UTP14C, PANK2, MTA1, CALB1, PTCD2, RIPK1, SYT12, TLR3, NPFF, TESK1, P2RX7, EEF2, STAT6, ALG13, CAV1, LMNA, SBF2, VPS52, SUCLA2, ARPC5L, STAC, MAP2K1, CLDN1, ACSBG2, AIP, PSEN1, RPL28, UBE2A, TNFAIP3, CAMK1, CDC42BPA, RPN2, HEXA, SIAH1, AACS, WNT7B, ARHGEF2, DYNC2LI1, BRAF, HBA1, SKI, BMP1, ROCK1, RNF2, LHPP, CPNE1, AVPR1A, APC, LIPT1, PSMB8, CA2, SLIT2, FGFRL1, KIF13A, TNF, MTFMT, SETBP1, EXT1, EEF1A2, IQSEC2, SENP2, CD99L2, GLI3, TF, BCL2L1, SLC6A11, CEP63, VDAC1, CORO1B, SRF, PLA2G6, CHST11, PKD2L1, IRS1, TRIM8, STAT5A, TRIP4, BMPR2, DIAPH3, TPI1, ELOVL6, MYOM1, GTPBP1, TAL1, HSD3B7, RP9, MMP9, CDC5L, NOL3, RLBP1, PRLR, COL9A2, RPL31, STXBP1, SCO2, GDF15, BOK, PHKG2, CD28, RPL26, MESP2, RARRES2, CD44, BID, AK2, FUNDC2, BTRC, CD74, DDX11, CDC27, MTMR6, ALG14, MED25, SULT1A2, RYK, CD6, RGS4, SNTB2, FASTKD4, CCDC47, EFTUD2, TBCD, ITM2B, RIPK2, NLRP3, KLF4, SLC27A4, CXCR4, SYK, FBXO31, REST, BRCA2, TCF15, SLC6A1, TP53RK, BMP7, ACOX3, SLC7A5, STAR, MTSS1, LINS1, ADAM9, HRH4, NDUFB3, PSRC1, FBXO38, NUP107, NCOR1, NDEL1, FZD5, STX16, RANBP2, ABCC6, RABEP2, UBE2V1, GRPEL1, SSR4, TRIM14, TMSB4X, PLXND1, SH2B1, DPF2, DPM1, XPA, KRAS, UQCRB, CD3E, CHST12, ALDH6A1, CDK10, THBD, CD86, CEP290, IL33R, SATB1, LAS1L, SDC2, TRPC6, RPS4X, FCGR2B, TAOK1, WNT1, DBF4B, CLTC, ALDH18A1, RPS9, BAG4

Column: 12920_2022_1306_MOESM3_ESM.xlsx-GO_gene_sets_used_in_the_GSEA-Unnamed_318
Caption: Additional file 3. GO and KEGG gene sets used in the GSEA
Genes (261): NCOR2, SPATA2, B3GAT3, PRKAG2, ARHGEF6, RPL3, TSG101, USP15, SLC12A6, VCL, MME, BDNF, IRX3, STK33, MCTP1, CD3G, GAS7, BAP1, PSAT1, ZMPSTE24, TCOF1, MKKS, EFHC2, ALDH6A1, CIZ1, TLR3, SPAST, PPM1F, IFT140, MYOCD, UXT, SHARPIN, VEGFA, SYNGR1, TMEM63A, OR13A1, TCF7, RIN3, FGFRL1, RPLP0, CLDN9, SUPT6H, ZNF335, SLC8A2, SSTR3, MEFV, GPR65, TGM1, CAV3, C1QBP, PFN1, BMP2, NUP37, MRPS34, DMXL2, BBS2, IFT74, DNAJC19, CDH23, SEMA6A, CEP63, ZBTB20, PRRT2, HAP1, STXBP1, BLM, HBA2, ADAMTS10, GPRC5D, TRIM32, GMFG, HESX1, PURA, MPPE1, PNPO, SPINT2, SULT1A1, ANXA8, SCARB1, HLCS, RPL27, CCND2, TAOK2, RPL32, COG1, NAGA, SSTR2, TPM3, WNT7A, ATXN1, TINF2, HLA-B, SLC3A2, CLCN7, ATM, PJA2, RPA2, CD247, STX11, SOX10, BCOR, CSPP1, UBE2A, SLC38A1, SYNE1, CDCA7, EFTUD2, TNFRSF1B, RFPL1, JAM3, MAFB, GPSM2, SLC24A1, ADCK2, STAT5B, CD19, RRM1, KMO, TUBB2B, RARB, SLC6A8, PSMD2, GLI3, SDCBP, CUL7, PLAG1, LZTR1, ARHGAP18, CEACAM1, CROCC, TRPV4, WNT10B, WRN, B2M, TNF, AGPAT2, SCCPDH, PRKAG1, CCND1, LGR6, RPL29, MTRR, BRPF1, ATP6V1G1, HIVEP2, MTMR4, BAD, EFEMP2, ABCB11, CLPP, CACNA1A, TBXA2R, NCK2, ARPC5L, CAV1, IFT20, DGCR2, NFIX, CD44, TPD52L1, AKR1C3, ANTXR1, TIMM8A, RPS14, KIF23, DDX21, HRH4, RPS23, BCR, RIOK3, SNAP23, PTEN, ADNP, RAB11B, SYK, PIGN, MKS1, SOS2, BAX, P2RY1, PUM1, PIGY, TFDP1, TP53, TNFSF8, NLGN1, TRAPPC2, CALM1, ACTN1, CXCL12, RPGRIP1, WNT2, ATP6V1A, HYLS1, SNAP25, TBL1Y, SLC25A22, TFE3, TCF7L2, SLC13A1, CTCF, TNNT2, PEX14, PTGS2, CDK5RAP3, RPS4Y1, DAP3, SCO2, CDC42, DHCR24, AGL, DST, CRTAP, PPT1, RBL2, BCL10, ERCC4, SRY, KCNAB2, TBX6, SMARCA4, GJB3, SLC22A5, SNX2, TRIM8, CALCA, PRAM1, LACRT, CALM3, STAU1, SLC14A2, ROM1, ISL2, THBS1, OSGEP, SMPD3, STAR, GMPS, KPTN, CAPN3, MORN2, DOCK5, USP13, SGSH, DNAI2, BCL9, GDF3, UQCRC1, MYO9A, ABHD6, HLA-DPB1, CTNNAL1, GDNF, ATG9A, TMEM43, PSMD1, IL18RAP, C4BPB, C5, ATRX, ITIH5

Column: 12920_2022_1306_MOESM3_ESM.xlsx-GO_gene_sets_used_in_the_GSEA-Unnamed_319
Caption: Additional file 3. GO and KEGG gene sets used in the GSEA
Genes (250): FZD7, HDAC4, CFAP418, FOXP3, SPIRE1, TERF2, TP53, EBP, BCL11B, DHX34, SLC25A1, LSS, KLRC4, ATP6AP2, LIN7A, SNRPN, WNT7A, FAH, APTX, NR2C1, RAB3B, CAV1, NR1H4, PRPF8, EXT2, HDAC3, RPL26, SLC15A1, DIP2B, WNT3, SLIT2, STXBP1, RPS27A, PSMD12, RIPK1, RPS6, SUV39H1, SERPINE1, IFNG, SLC12A5, COL18A1, SLC14A2, CAMK2G, REEP6, PTGS2, SULT1A3, ACVR1B, CBFA2T3, MADCAM1, COL11A2, DDR1, CHD1L, SRC, GATA1, TSC1, TNFRSF13B, HKDC1, CARD11, NIPBL, FANCL, UQCRC2, PLOD1, TNNT3, ATP7A, CXCL12, PHF23, BCL2, OFD1, COL1A1, CLPP, PLCB4, KATNAL2, RPL4, CDC25C, RORA, CHSY1, FGFRL1, GMPPB, ARHGAP12, PDGFD, SMARCC2, TWIST1, GBF1, FAT4, MMP14, SORL1, ALOXE3, TRAF2, WNT11, CCND1, ACD, ADAM9, RPL30, CAMLG, RERE, KLHL21, RRM2, BTK, SRY, SOCS6, DMXL2, CFLAR, TXK, AURKA, STIM1, COQ7, CLCN7, MITF, KYNU, HSD3B7, S100A8, STC1, CBLL1, FLI1, ESAM, COQ2, RPS5, XPA, CALR, VEGFB, CD40, RTN4R, SLC35A2, SLC6A6, DNAH17, NDUFS8, BCL6, OSBPL2, HNMT, NAV3, VEGFA, LONP2, SMARCAL1, TAPBP, COL9A3, CD40LG, SMPD3, CACNA2D2, CTDP1, GPC4, LPIN2, LRPAP1, MYCN, ABCG4, MYLK, PTK2, HRAS, COL9A2, USP3, TYRO3, BLTP1, CD4, SLC8A1, PEX7, BRCA2, ITM2A, CD47, FBXL4, SETDB2, RPL34, F2RL3, APOL4, ATP6V1E1, SEMA3F, CEACAM1, RAE1, DOCK5, FANCB, TFRC, SEMA6D, AURKB, CD247, SYT12, ALDH5A1, NUP133, NCOA1, IL17RC, BLK, FKBPL, EED, NOTCH2, PRDM14, SHH, DDHD1, CACNA1B, BLM, BTRC, TWIST2, DDX23, MECR, PLEKHM1, PSMD2, LRP6, FTL, ABCG1, ALDH1A2, CDK5RAP3, STK3, HUWE1, OR9G9, ST14, LAPTM4A, OR2H2, RPL31, CYBA, SNCA, TIMP1, SPAST, PUS7, CALCA, TIMM8A, S100A10, TFDP2, BTG1, FZD9, CAPG, PLCG2, LDB2, TMEM67, AIM2, RARG, TFDP1, ATXN2, SOCS5, IFT57, NPM1, MATR3, SLPI, GPRC5C, PSMD3, ADM2, CLCF1, ALG2, AACS, MPZ, TMTC3, TRPV4, DHTKD1, LMX1B, LACRT, ENTPD1, TNFAIP6, ELOVL1, LRRK2, DRC9, SOCS3, DHDDS, BMX, SLA2, RET

Column: 12920_2022_1306_MOESM3_ESM.xlsx-GO_gene_sets_used_in_the_GSEA-Unnamed_320
Caption: Additional file 3. GO and KEGG gene sets used in the GSEA
Genes (252): PAPSS2, SLC1A4, CAPZA1, C3AR1, STK3, CCND3, SDC1, TP53RK, HSD17B8, RRM2B, XPC, PRAMEF1, DOCK7, BBS2, KCNAB2, TFAP2A, STK4, SNCA, GTPBP2, FCGR3A, DHDDS, NLGN4X, DHRS3, RPL35A, C19orf12, IMMP2L, MKKS, TUBB2A, LRPPRC, CPNE6, PRKAR2B, SFRP1, TFRC, RPL27A, SH3TC2, PSMD3, TTC12, IRS2, SAV1, HMGA2, RIN3, SLC25A13, PDXP, PEX19, RDX, ZC3H8, TYRO3, REV3L, PLA2G6, BUB1B, PITX1, ISLR2, UBTF, TF, ATP10A, WNT7B, WNT2B, CCKAR, PAX4, DMTF1, CD74, EIF2S3, SLC13A5, RAC1, ARL3, TSC2, OR52N1, PDP2, NMI, CDC42, BCAN, PPM1F, F8A1, HSD17B4, TGFB1, XRCC5, CARD9, PTK7, PEX3, GOLGA5, TPM1, GAN, RDH8, CAV1, ATM, BRCA1, HOOK3, POMT2, SUCNR1, NUP214, ENOSF1, DEGS1, COL5A1, SOX4, MAP1LC3B, RPL32, VNN1, CKAP5, SGSH, IL1RAPL1, RDH11, MYH9, MST1, BDNF, RMI1, RIN1, NR1H4, PDLIM1, PLEKHA3, TFDP2, ARHGEF6, RPL5, LATS1, SMO, NEU1, RAB11B, PEPD, UBQLN2, CD4, SOS2, ATG5, UBE2B, SOCS1, HIBCH, UQCRFS1, ELAC1, HEXA, REEP6, BRS3, SNAP23, OXR1, LRSAM1, DLD, PSMD4, SEMA3E, BCL2, SLC8A3, HMGN3, RASSF2, NUP88, SMARCD1, RFWD3, STIM1, LRP5, CXCR4, NCF1, SRC, SKIL, MMP9, RNASE2, CEP70, TRAF6, CTCF, APH1B, CASK, RTTN, CRIPT, PPFIA1, EXT1, DCLRE1A, CERKL, WNT6, SLC15A2, SCD, PRDX2, PLEKHF1, PPP2R3C, BSG, MARK3, SULT2B1, CD83, HMBS, CD36, SRY, JAG1, RPS6KA2, FANCA, BARX2, CD6, AGTR2, ULK1, TSC1, SATB2, ENTPD6, CALM1, ABCB11, RB1CC1, JMJD1C, POPDC2, CARD11, MTMR6, POLG, BCOR, LRRFIP1, SEMA4A, WNT1, RYK, QKI, PARS2, CALM2, CAMLG, CENPE, TEK, LACRT, ADAMTSL2, SPAG1, UBB, RPS6, HDAC9, DDX59, SFXN3, SSNA1, G6PC3, ATXN2, ALDOB, HEG1, PSMD6, LMAN2L, GUCA1C, PAK3, SETMAR, ZMPSTE24, EDARADD, SPARC, IMPG2, COL7A1, CACNA1D, CAPN1, LMNB2, TRIM46, RNF10, ETFDH, WDR4, TRIM37, CREBBP, TTC19, REEP4, PROK2, EP300, TNKS, SCO2, C1QBP, TSPYL2, ANTXR1, WNT5B, PIGN, S100A9, NRP1, RARRES2, TAF2, ADIPOR2, MYO1G

Column: 12920_2022_1306_MOESM3_ESM.xlsx-GO_gene_sets_used_in_the_GSEA-Unnamed_321
Caption: Additional file 3. GO and KEGG gene sets used in the GSEA
Genes (253): ERCC8, CALM3, RHBDF2, SETMAR, CUL1, HDAC4, SOCS5, TOMM40L, CDC42, PLCG2, STK11, RAC2, ABHD12, TRAF7, CCDC28B, BNIP3, MIB1, STK4, DLG4, DYRK1B, RILP, MKKS, DBF4B, NR2F2, BAZ1B, SDC1, BMPR2, UQCRH, CHD7, AHSG, XRCC1, PRKCD, RPS6KA2, TLN1, SPHK2, ELL3, C17orf75, BMP5, CAPZA2, KIF14, TOR1A, ASCC1, SLC18A1, ERCC1, MSH2, CCL5, RPL36AL, SET, EXOC8, BMPR1A, ITCH, GCDH, MAP3K12, BDKRB1, MATR3, HBB, BBS12, SLC10A7, PRKCE, SNAP29, TACR3, IER3IP1, PTN, SYT5, SMG7, LZTS2, ENTPD3, OR4F5, RPL6, SH3BP5, COL5A1, UBTF, SHARPIN, PGAP1, SNCA, RPL11, CD81, CREBBP, SLC12A6, NDUFV1, IL12A, ABCC9, CAPG, RGS6, SREBF1, TNKS2, MED12, CLOCK, LRRK1, RFPL1, CSF3R, CTBP1, FOXP3, SACS, GPAM, CEACAM1, PIK3R2, PIK3R5, CD22, TERT, MMP2, FARP2, TSC1, BGN, CHPF, AHI1, FERRY3, LOXL3, HOXB1, TEC, GBF1, UCHL1, PHGDH, SEMA3F, TAF10, FOSL1, SORT1, WNT2, SRMS, MFHAS1, UNC13A, PRDM5, BMX, MTA1, FXR2, SFRP1, LONP2, MTFMT, BBS4, PERP, WNT7A, RNASE3, CPNE1, DMXL2, SLC13A5, ATP6V1A, RNF40, TUBA3D, NLGN2, NCK2, PKD2L1, FGFRL1, VAMP3, EGFR, GTF2I, LAMA3, STIM1, SPHK1, PCBD1, APLN, MSN, BNIP2, STX1A, RTN4R, SGCG, RPL34, SLC3A1, LBR, TRIM32, CACNA2D4, GNAQ, WNT9A, PSMD5, FANK1, SRC, SPP1, TRIM54, DOCK6, DGAT1, DYNLL1, RPL28, SHANK3, USP11, CD7, CBL, ANAPC1, OTUD6B, SLC25A4, MST1, TBK1, TFEB, SOX13, RPS7, MLH1, RRM2, SMARCD2, ALDH1A2, C5, CCDC47, COLEC11, SETBP1, DDB2, MTMR8, UCP2, BCKDHB, KSR1, CNOT12, ZNF81, CD2, SEMA3B, AIFM1, RPS6KA5, IL33, RHAG, FGF19, WDR26, STRN, TRIP6, NAGK, AXIN2, CALM2, CLTCL1, LCAT, PIK3CA, BCOR, CALR, NF1, NUP155, LETM1, PAPSS1, ZP3, TGFBR2, PROK2, UBE2B, ACTN2, CD6, SFRP2, MYOCD, FANCG, PEX16, CRIPT, RDX, PRPS1, TNFSF4, UCN, SLFN11, PLEKHM1, TFR2, CCDC22, TRIP13, RREB1, SLC2A1, RELA, PAX2, CACNA1E, HSD17B12, TGFB1, COQ10B, DHX16, ERCC4, NMI, VPS11, KLHL7

Column: 12920_2022_1306_MOESM3_ESM.xlsx-GO_gene_sets_used_in_the_GSEA-Unnamed_322
Caption: Additional file 3. GO and KEGG gene sets used in the GSEA
Genes (243): TCOF1, IARS2, KCNK4, AGTRAP, HLA-DPB1, DST, PLAA, PLAU, MRPL49, IQGAP1, CDK10, SREBF1, TAT, EEF1A2, SETBP1, MAPKAPK2, MXI1, FBXW11, STX1A, ZW10, SFPQ, GPR101, RPL35, SOD1, SLC1A4, ADAMTS10, SYT5, PTEN, DUSP16, MRAP, MTHFD1, TNFRSF14, REEP6, AKNA, CCNA2, CAPZA1, LRRC40, NSUN3, UCN, DOCK6, NR2F2, EOMES, SMARCA2, FANCA, CREBBP, ZSWIM4, ITCH, RPL29, AAAS, BECN1, GYPC, CXCR4, TACR1, RPL35A, SNIP1, RBM8A, SOD2, AURKA, PPP1R14A, ADIPOQ, SVIL, ISCA1, BRSK1, GNB4, LETM1, CSF1R, UGCG, ALG1, ASL, CASK, SMARCAL1, CASQ1, RPS9, RASSF7, TNMD, COQ2, TFAM, IFT52, PRKAA1, WNT3, BGLAP, TRIP11, BRAF, YTHDC2, SFRP2, TFAP2A, RNF168, SETMAR, TASP1, WNT6, SMARCD3, NDUFS1, PALS1, IFITM5, NUP93, TMEM108, SDCBP, RPL37, DIXDC1, EHMT1, NOL3, ATP6V1A, PTN, CD1D, GABRD, FZD5, SLC30A1, CD19, CDC34, CC2D1A, UBE2L3, PEX12, TAL1, HIRA, ERCC4, EPM2AIP1, CD8A, NDUFV1, ENTPD5, CD28, TXNL4A, S100A11, CD3E, WHR1, CD40, RPL26, CD40LG, RAN, LRRC56, MEGF8, BAP1, NOS3, ABCA5, RAB11A, BAG5, PICALM, RELA, RGN, ABCC6, CUL4B, TNFAIP3, RAPSN, SLC16A3, CNTNAP1, HAVCR2, SAR1B, ATAD3B, CD177, REST, TUBB2A, XRCC2, CCL19, XPR1, CHD4, PRDM15, ARX, ARHGEF10, AMHR2, EXOSC2, SLC6A4, TFRC, TSPAN7, DNMT3A, CALM1, ZSWIM5, NEDD4L, OR4K1, XRCC4, EVC2, ABCC3, TLR4, PPT2, KLF10, PDLIM1, SRI, ASH1L, TTN, RPGRIP1, USP9X, C5AR1, SNAP25, TAF9, IRS2, CPT2, TGM3, NPHP1, BDKRB2, SNAP29, CYB5R4, SLC25A31, CALM2, CCL2, BYSL, ALMS1, RPA1, SH3GL2, MRPL24, ACADVL, CDC42, SRP54, UCP3, CDKN1C, PEX6, VPS18, PROK2, PSEN1, METRN, LMNA, NMT2, CORO1B, PER2, MTMR9, TNFSF15, ATP2B3, FCHSD2, PTK7, SNRPB, MID2, MOSPD3, RBM39, PSMD12, NEK9, ARFGEF2, SSBP1, KCTD10, DGCR2, SLC18A2, CD74, CREB3L1, TGFB1, IKBKG, TG, SLC17A5, ZDHHC18, PERP, PECR, FYCO1, WNT7B, RPL7, GPRASP3, LAPTM5, ADNP, PIGA
